Source: Rummagene, which extracts columns of genes from supplementary tables. Genes are given as human symbols even where the study used another organism, and not in the table's order.

Genes (5): C1QBP, CLEC10A, CLEC6A, CLEC7A, TYRO3
Column: pone.0060838.s009.doc-0-Gene_Symbol
Caption: was measured by quantitative real-time PCR as described in detail (see Methods S1 and **Table S2**)  Primers for qRT-PCR assays. (DOC)  Click here for additional data file

Genes (24): ASGR2, C1QBP, CALR, CD14, CD207, CD209, CD36, CD93, CLEC10A, CLEC4G, CLEC4M, CLEC6A, CLEC7A, CR1, LGALS1, LRP1, LRP2, LY75, MRC1, MSR1, OLR1, SCARF1, STAB1, TYRO3
Column: pone.0060838.s008.doc-0-Unnamed_0
Caption: Technology, MA[40] targeting 24 candidate lectin, scavenger and other human receptors or receptor-like molecules (**Table S1**)  List of human genes included in RNA interference (RNAi) screen. (DOC)  Click here for additional data file

Paper: PMC3614905
